Paper: PMC4292055
Gene lists read by software from the paper's tables and supplementary files (Rummagene). Names were converted to human gene symbols, whatever the organism studied; row order is not kept.

Column: fmed-01-00057.nxml--Gene_ID
Caption: Alpha-2-macroglobulin (A2M), Apolipoprotein A-II (APOA2), Apolipoprotein M (APOM), CD5 antigen-like (CD5L), calcium-activated chloride channel regulator-**1**  AR exosomal proteinsDEFA5KIAA0 753CD5LAPOMCLCA1A2MAPOA2PROS1IGHMFGAFGB
Genes (9): A2M, APOA2, APOM, CD5L, CLCA1, DEFA5, FGA, FGB, PROS1
